Source: Rummagene, which extracts columns of genes from supplementary tables. Genes are given as human symbols even where the study used another organism, and not in the table's order.

Genes (33): CCL3 NKG7 CCL4 IER5L GK GPR25 GALNT2 CST7 CSF1 PTPN13 ID2 CD70 AOPEP CXCL13 CCL5 GZMB IFNG IL17A NMB PLS3 TSPAN13 RDH10 CD8A LAG3 PTMS ADGRG1 TNFSF9 GNLY RHOB PRF1 HSPB1 FAM3C GEM
Column: 42003_2023_4812_MOESM5_ESM.xlsx-C1-PRF1_1580-Gene
Caption: To capture the biological variability of the single cells, we limited the analysis to **2**  Supplementary Data 2

Genes (31): GNLY STAT1 IFIT1 CXCL10 TYMP GZMH CD83 IFI6 OASL RSAD2 NFKBIZ ISG15 HERC5 CXCL13 IFI27 IFIT2 MX1 TNFSF10 CTSL IFIT3 GZMA MT2A CCL4 LAP3 CLIC3 GBP4 CD38 GZMB TNFSF13B GBP1 IRF7
Column: 42003_2023_4812_MOESM5_ESM.xlsx-C2-IFIT3_634-Gene
Caption: To capture the biological variability of the single cells, we limited the analysis to **2**  Supplementary Data 2

Genes (9): CCR6 ZFP36L1 TMIGD2 PLIN2 GPR25 CTSH PTPN13 KLRB1 IL17A
Column: 42003_2023_4812_MOESM5_ESM.xlsx-C3-KLRB1_308-Gene
Caption: To capture the biological variability of the single cells, we limited the analysis to **2**  Supplementary Data 2

Genes (5): ANXA1 HOPX AHNAK GZMA IL7R
Column: 42003_2023_4812_MOESM5_ESM.xlsx-C4-IL7R_1764-Gene
Caption: To capture the biological variability of the single cells, we limited the analysis to **2**  Supplementary Data 2

Genes (27): CRIP2 ANXA1 SOCS3 FOSB S1PR1 CD69 AQP3 IGFBP4 MARCKSL1 KLF2 TCF7 GADD45B TIMP1 SELL GPR183 FOS YBX3 KLF3 IL7R PLAC8 SOCS1 LMNA LTB LEF1 CORO1B CCR7 HBEGF
Column: 42003_2023_4812_MOESM5_ESM.xlsx-C5-Tnaive_Tcm_559-Gene
Caption: To capture the biological variability of the single cells, we limited the analysis to **2**  Supplementary Data 2

Genes (120): TUBA1B HMMR PKMYT1 MAD2L1 CKS1B CCNB2 CDCA2 LIG1 ANP32E DTL MCM3 KIF14 NUSAP1 HELLS UHRF1 MYBL2 NCAPD2 H1-3 DYNC2I2 FOXM1 GMNN DNAJC9 RRM1 PCNA CCNB1 DTYMK KIF2C MKI67 TK1 SMC4 H2AX KIF23 KIF22 CENPW PTTG1 FAM111B CDT1 KIF20B BIRC5 RACGAP1 NCAPG PHF19 HNRNPAB FANCI NUF2 NCAPH TUBB4B TPX2 PRKDC PLK1 CCNA2 H4C3 TUBA1C CKAP2L H1-4 SMC2 UBE2S ZWINT CENPF GINS2 H2AZ1 SLC25A5 ASF1B TOP2A CDKN3 STMN1 CDCA8 UBE2T AURKB CKAP5 DLGAP5 ATAD5 TMEM106C ASPM KIFC1 CDCA7 MCM2 MCM5 TYMS CLSPN KIF11 TUBB CENPA TROAP CDC20 BRCA1 RRM2 RAN HMGB2 E2F1 KPNA2 CENPE MCM6 CEP55 GTSE1 CHEK1 CENPM MCM4 HMGB3 CENPU MCM7 RANBP1 CDK1 CHAF1A TMPO ATAD2 DHFR DUT BRCA2 EZH2 HMGB1 NCAPG2 TPI1 H1-5 NUCKS1 FABP5 HMGN2 FEN1 HMGA1 UBE2C
Column: 42003_2023_4812_MOESM5_ESM.xlsx-C6-Prolif_691-Gene
Caption: To capture the biological variability of the single cells, we limited the analysis to **2**  Supplementary Data 2

Genes (31): TNFRSF4 SELL ACP5 LAYN PMAIP1 CTLA4 CCND2 SAT1 HERC5 ITM2C LGMN CD27 LTA CTSC HPGD PIM2 CCR6 SOX4 GBP5 TNFRSF18 IL2RA LTB LGALS3 CD7 TTN RTKN2 FOXP3 BATF FCMR AQP3 TIGIT
Column: 42003_2023_4812_MOESM5_ESM.xlsx-C7-Treg_618-Gene
Caption: To capture the biological variability of the single cells, we limited the analysis to **2**  Supplementary Data 2

Genes (74): GADD45A AQP3 CTSC CCR1 IL2RA CLEC7A ICOS TSPYL2 LAIR2 CTLA4 IL1R1 SOX4 CD79B ZC2HC1A HERC5 TBC1D4 HPGD CCR6 SERPINB9 CD27 ID3 APLP2 TNFRSF9 CD7 ITM2C IL1R2 TNIP3 HLA-DMA LTB ZNF331 MALT1 PTGIR ZBTB32 GBP5 SYNGR2 CD74 CXCR6 ACP5 LTA SOCS3 FOXP3 GNG8 PMAIP1 FTL ADTRP LAYN PIM2 HLF TNFRSF4 NCR3 LGALS3 PTP4A3 TIGIT ARG2 FRMD4B BATF CSF1 RTKN2 SAT1 DDIT4 TTN LAPTM4B CCR8 CCND2 TBC1D8 SATB1 LGMN TNFRSF18 CD177 NR4A1 TYMP FCMR ENO1 MZB1
Column: 42003_2023_4812_MOESM5_ESM.xlsx-C8-Treg-TNFRSF9_397-Gene
Caption: To capture the biological variability of the single cells, we limited the analysis to **2**  Supplementary Data 2

Genes (153): MCM2 UHRF1 HMGB1 CD177 CD7 BATF MCM5 HSP90AB1 HLA-DQA2 CENPF HNRNPAB SYNGR2 FEN1 CENPE NCAPG CKS2 TNFRSF8 MKI67 DTYMK DDIT4 KIF20B GADD45A LGMN CTSC CCND2 TPX2 TPI1 MAD2L1 TK1 LTB CCR8 CKS1B SMC4 H1-4 GTSE1 MCM3 HSPD1 KIF22 NR4A1 SMC2 AURKB CENPM HLA-DPA1 TIGIT FAM111B TBC1D4 CCNB1 LAPTM4B NCAPH H2AZ1 CD74 H1-5 ITM2C TMPO FOXP3 BUB1 BIRC5 ARG2 CDKN3 H1-3 CEP55 CDK1 LIG1 TUBB4B ID3 PMAIP1 PTTG1 KIF11 NUF2 CCNB2 HMGN2 PIM2 HLA-DQA1 ENTPD1 PHF19 ANP32E FANCI NPM1 CHEK1 PTP4A3 IL1R2 BRCA1 MCM6 E2F1 ZWINT NUSAP1 CLSPN CHAF1A GMNN GINS2 LAYN CCR1 ASPM KIFC1 TUBB DNAJC9 PKMYT1 TNFRSF4 MCM7 CD27 DUT UBE2T ZBTB32 ATAD2 H1-2 BRCA2 NDC80 GPI IL2RA MALT1 H4C3 H2AX TNFRSF9 TUBA1C NUCKS1 TNFRSF18 DLGAP5 LAIR2 CTLA4 CENPA HELLS TYMS TYMP CENPU TMEM106C CENPW CCNA2 LTA SAT1 RRM1 ENO1 IL10 TUBA1B CDT1 TOP2A CDC20 PLK1 GBP5 SLC25A5 RAN HMGB2 KPNA2 ASF1B STMN1 UBE2C UBE2S CKAP2L RANBP1 PCNA MYBL2 MCM4 EZH2 HLA-DRB5
Column: 42003_2023_4812_MOESM5_ESM.xlsx-C9-Treg-Prolif_197-Gene
Caption: To capture the biological variability of the single cells, we limited the analysis to **2**  Supplementary Data 2

Paper: PMC10130128
